Gene lists read by software from the paper's tables and supplementary files (Rummagene). Names were converted to human gene symbols, whatever the organism studied; row order is not kept.

Genes (8): CD14, CD163, CD33, CD34, CD80, CXCR4, PROM1, PTPRC
Column: main.nxml--Marker_Expression

Paper: PMC7659601
